Paper: PMC3131731
Source: Rummagene, which extracts columns of genes from supplementary tables. Genes are given as human symbols even where the study used another organism, and not in the table's order.

Column: CG-12-238.nxml--Gene
Caption: **4**  Genes, Proteins and their Functions in Autosomal Recessive RP (Adapted from [6, 9] and http://www.sph.uth.tmc.edu/retnet/)RP22RP29RP32ABCA4BEST1C2ORF71CERKLCNGA1CNGB1CRB1EYS (RP25)FAM161AIDH3BIMPG2LRATMERTKNR2E3NRLPDE6APDE6BPDE6GPRCDPROM1RBP3RGRRHORLBP1RP1RPE65SAGSPATA7TTC8TULP1USH2AZNF513
Genes (31): NR2E3, CNGA1, RGR, SAG, NRL, LRAT, SPATA7, PDE6A, CERKL, PRCD, IDH3B, PDE6G, FAM161A, RHO, TULP1, CRB1, MERTK, ABCA4, BEST1, CNGB1, PDE6B, CLCC1, PROM1, RLBP1, TTC8, ZNF513, RPE65, USH2A, RP1, IMPG2, RBP3

Column: CG-12-238.nxml--Gene_protein
Genes (7): USH2A, ADGRV1, CDH23, USH1C, CLRN1, USH1G, MYO7A
